Paper: PMC11504245
Gene lists read by software from the paper's tables and supplementary files (Rummagene). Names were converted to human gene symbols, whatever the organism studied; row order is not kept.

Column: biomedicines-12-02298.nxml-Table_3-Gene
Genes (9): FES FURIN GIGYF2 HLA-B HLA-C KCNJ13 PCCB SMG6 STAG1
